Paper: PMC11197527
Source: Rummagene, which extracts columns of genes from supplementary tables. Genes are given as human symbols even where the study used another organism, and not in the table's order.

Column: mmc1.docx-0-Channel
Genes (6): CSPG4, DXO, EGFL8, FKBPL, GPSM3, PRRT1
